Paper: PMC4426842
Source: Rummagene, which extracts columns of genes from supplementary tables. Genes are given as human symbols even where the study used another organism, and not in the table's order.

Column: btv017.nxml--Predicted_motif
Caption: **Table 2**  A list of 16 predicted motifs obtained by RPMCMC that are implicated in the transcriptional module of NRF1 in HepG2SP1EGR1SP2KLF5NRF1FUS3E2F4RESTGABPADAF-12MET31RPN4TYE7PIF5USF1RDS1
Genes (9): E2F4, EGR1, GABPA, KLF5, NRF1, REST, SP1, SP2, USF1
